Paper: PMC6204595
Source: Rummagene, which extracts columns of genes from supplementary tables. Genes are given as human symbols even where the study used another organism, and not in the table's order.

Column: JCSM-9-880.nxml--Marker
Caption: We compared several batches of PLX‐PAD cells with a bone‐marrow derived MSC line. Table **1**  Characteristics of PLX PAD cells in comparison to BM MSCCD104CD105CD106CD107aCD108CD109CD112CD114CD116CD117CD119CD122CD123CD124CD126CD127CD132CD134CD135CD137CD137LCD138CD140aCD140bCD141CD144CD146CD150CD152CD154CD158aCD158bCD161CD162CD163CD164CD165CD166CD172bCD178CD180CD181CD183CD184CD193CD195CD196CD197CD200CD201CD205CD206CD209CD210CD220CD221CD226CD229CD231CD235aCD243CD244CD255CD267CD268CD271CD273CD274CD275CD278CD279CD282CD294CD314CD326CDw328CD335CD336CD337CD338CD340abTCRb2 micro globulinBLTREGF RHLA_A2HLA_ABCHLA_DQHLA_DRIntegrin b7MIC A_BSSEA_1SSEA_3SSEA_4TRA_1_60TRA_1_81Vb23Vb8
Genes (77): B3GAT1 ITGAE TNFRSF8 CD93 ITGA5 ICAM3 ICAM1 CD46 CD7 CEACAM8 ITGA2B ITGA6 C5AR1 SPN FCAR CD80 CD24 CD69 CR2 PECAM1 CD74 MME CD83 CD4 CD99 PLAUR SELE THY1 ITGB2 ITGA1 CD6 SEMA4D CD19 CD44 ANPEP ITGB1 CD14 ITGAV FAS CD34 ITGB3 CD40 KLRD1 CD47 LILRA5 CD84 CD59 FCER2 NT5E CD22 CD28 TFRC CD2 CD27 FCGR1A CD9 SELP ICAM2 SELL CD36 ENTPD1 FUT4 CR1 CD81 CD5 CD48 CD53 CD70 CD86 CD63 DPP4 CD55 CD58 NCAM1 CD33 CD38 PTPRC

Column: JCSM-9-880.nxml--Marker_1
Genes (73): TNFRSF13C GYPA CTLA4 FLT3 MRC1 CSF3R NGFR TNFRSF13B ICOSLG CCR7 IL10RA CD200 NCR2 CXCR1 IL2RB INSR KLRB1 TNFRSF4 SIRPB1 PDCD1LG2 LTB4R TSPAN7 MCAM TLR2 VCAM1 ITGB4 LAMP1 CD244 TNFRSF9 LY9 CSF2RA NCR3 CD180 KLRK1 TNFSF9 CCR6 IL3RA IFNGR1 KIR2DS1 IL4R IL7R CXCR4 CD226 CD163 ABCB1 CD109 THBD CCR3 IGF1R SLAMF1 SDC1 ICOS SELPLG IL6R ABCG2 SIGLEC7 CCR5 ALCAM CD209 IL2RG CD164 CD274 CD40LG PDCD1 PTGDR2 NECTIN2 FASLG CXCR3 NCR1 KIT ERBB2 SEMA7A CDH5
